Paper: PMC3774174
Gene lists read by software from the paper's tables and supplementary files (Rummagene). Names were converted to human gene symbols, whatever the organism studied; row order is not kept.

Column: NIHMS484224-supplement-2.xlsx-Data-Unnamed_2
Genes (368): AAK1 ABL1 ACVR1 ACVR1B ACVR1C ACVR2A ACVR2B ACVRL1 ADCK1 ADCK5 AKT1 AKT2 AKT3 ALK ALPK1 ALPK2 AMHR2 ARAF AURKA AURKB AURKC AXL BCKDK BLK BMP2K BMPR1A BMPR1B BMPR2 BMX BRAF BRSK2 BTK BUB1B CAMK1 CAMK1D CAMK1G CAMK2A CAMK2B CAMK2D CAMK2G CAMK4 CAMKK1 CAMKK2 CAMKV CASK CDK10 CDK11A CDK11B CDK13 CDK14 CDK15 CDK16 CDK17 CDK18 CDK19 CDK2 CDK20 CDK3 CDK4 CDK5 CDK6 CDK7 CDK8 CDK9 CDKL2 CDKL4 CHEK1 CHEK2 CILK1 CLK2 CLK3 COQ8B CSF1R CSK CSNK1A1 CSNK1A1L CSNK1D CSNK1E CSNK1G1 CSNK1G2 CSNK1G3 CSNK2A1 CSNK2A2 DAPK1 DAPK2 DAPK3 DCLK2 DDR1 DDR2 DMPK DSTYK DYRK1B DYRK2 DYRK3 DYRK4 EEF2K EGFR EIF2AK1 EIF2AK2 EIF2AK4 EPHA1 EPHA10 EPHA2 EPHA3 EPHA4 EPHA7 EPHB1 EPHB6 ERBB2 ERBB3 ERBB4 ERN1 FASTK FASTKD1 FASTKD2 FASTKD5 FER FES FGFR1 FGFR2 FGFR3 FGR FLT3 FLT4 FRK FYN GRK2 GRK3 GRK4 GRK6 GRK7 GSK3A HASPIN HCK HIPK2 HIPK4 IGF1R IKBKE ILK INSRR IRAK2 IRAK3 ITK JAK1 JAK2 JAK3 KSR1 KSR2 LCK LIMK1 LIMK2 LMTK2 LRRK2 LYN MAP2K1 MAP2K2 MAP2K3 MAP2K5 MAP2K6 MAP2K7 MAP3K12 MAP3K13 MAP3K14 MAP3K15 MAP3K19 MAP3K2 MAP3K20 MAP3K5 MAP3K6 MAP3K7 MAP3K8 MAP3K9 MAP4K1 MAP4K2 MAP4K3 MAP4K4 MAP4K5 MAPK1 MAPK10 MAPK12 MAPK13 MAPK14 MAPK15 MAPK3 MAPK4 MAPK6 MAPK7 MAPK8 MAPK9 MAPKAPK2 MAPKAPK3 MAPKAPK5 MARK1 MARK2 MARK3 MAST1 MAST2 MATK MERTK MET MINK1 MKNK1 MKNK2 MOS MTOR MUSK MYLK2 MYLK3 MYLK4 MYO3B NEK10 NEK11 NEK2 NEK3 NEK6 NEK7 NEK8 NEK9 NLK NPR2 NRBP1 NRBP2 NTRK1 NTRK2 NTRK3 NUAK2 OXSR1 PAK1 PAK2 PAK4 PAK5 PAK6 PASK PBK PDGFRA PDGFRB PDIK1L PDK1 PDK2 PDK3 PDK4 PDPK1 PHKG2 PIK3R4 PIM1 PIM2 PIM3 PINK1 PKDCC PKMYT1 PKN1 PKN2 PLK1 PLK2 PLK3 PLK4 PNCK POMK PRKAA1 PRKAA2 PRKACA PRKACB PRKACG PRKCA PRKCB PRKCE PRKCG PRKCH PRKCI PRKCQ PRKCZ PRKD1 PRKD2 PRKG1 PRKG2 PRKX PRP4K PSKH1 PSKH2 PTK2 PTK2B PTK6 PXK RAF1 RET RIOK1 RIOK2 RIOK3 RIPK1 RIPK2 RIPK3 ROR2 ROS1 RPS6KA1 RPS6KA2 RPS6KA3 RPS6KA4 RPS6KA5 RPS6KA6 RPS6KB1 RPS6KB2 RPS6KC1 RPS6KL1 SCYL2 SCYL3 SGK1 SGK2 SGK3 SIK1 SIK2 SLK SNRK SRC SRPK1 SRPK2 SRPK3 STK11 STK16 STK24 STK25 STK3 STK32A STK32B STK32C STK33 STK38 STK38L STK40 STRADA STRADB STYK1 SYK TAOK3 TBK1 TEK TESK1 TESK2 TGFBR1 TGFBR2 TIE1 TLK1 TLK2 TNK1 TNK2 TNNI3K TP53RK TRIB1 TRIB2 TRIB3 TSSK1B TSSK2 TSSK3 TSSK4 TSSK6 TTK TYK2 TYRO3 UHMK1 ULK2 ULK3 ULK4 VRK1 VRK2 WHR1 WNK1 WNK4 YES1 ZAP70
